Paper: PMC11300527
Gene lists read by software from the paper's tables and supplementary files (Rummagene). Names were converted to human gene symbols, whatever the organism studied; row order is not kept.

Column: 10555_2024_Article_10186.nxml-Table_1-Marker
Genes (19): ANTXR1, BIRC5, C5AR2, CD74, CDH11, CNN1, COL1A1, CSPG4, CXCL12, DPP4, ITGA11, LRRC15, PDGFRB, PDPN, RGS5, SPARC, THY1, TWIST1, VIM
